Paper: PMC12207805
Source: Rummagene, which extracts columns of genes from supplementary tables. Genes are given as human symbols even where the study used another organism, and not in the table's order.

Column: 10020_2025_1303_MOESM1_ESM.docx-1-Gene
Genes (12): ACAT1, ACOX1, ATG5, ATG7, CCL2, DGAT2, FASN, GPX1, LPIN1, NOX4, SOD2, SREBF1
